Paper: PMC6691778
Gene lists read by software from the paper's tables and supplementary files (Rummagene). Names were converted to human gene symbols, whatever the organism studied; row order is not kept.

Column: Data_Sheet_1.docx-1-Table_S1_Antibody_sources_and_staining_conditions
Caption: cohort (n = 112) by computer-generated random numbers. The study design is shown in **Figure S1**  Click here for additional data file
Genes (7): CD274, FOXP3, TNFRSF4, CTLA4, CEACAM8, LAG3, CD68
